Paper: PMC6683291
Gene lists read by software from the paper's tables and supplementary files (Rummagene). Names were converted to human gene symbols, whatever the organism studied; row order is not kept.

Column: 41598_2019_Article_47707.nxml--Primer
Caption: gene expression evaluated by comparative CT method (2−∆∆CT). Primer sequences are listed in Table **1**  Primer sequences used for qtPCRIL-6SNAILMMP9TWISTN-CadherinE-CadherinSTAT3FAKPaxillinGAPDH
Genes (7): GAPDH, IL6, MMP9, PTK2, SNAI1, STAT3, TWIST1
